Source: Rummagene, which extracts columns of genes from supplementary tables. Genes are given as human symbols even where the study used another organism, and not in the table's order.

Genes (12): ANKLE1, DMRTA2, DNAH9, EFTUD2, FGGY, KCNJ12, LTB4R2, OR4C3, PABPC1, PSORS1C1, UMODL1, ZBTB6
Column: 40246_2019_238_MOESM1_ESM.docx-0-Gene_Refgene
Caption: The proband was a G**1**  Additional file 1. Materials and Methods including whole-genome aCGH analysis, whole-exome sequencing, embryo injection, luciferase single-strand annealing recombination analysis, DNA extraction and PCR for sequencing, real-time PCR and Western blotting. Table S1. Candidate genes with de novo variants in the proband. Table S2. Real-time PCR primers of relative genes in cells

Genes (10): BMP2, BMP4, CASP3, COL1A1, EFTUD2, FAS, SESN1, SOX9, SPP1, STEAP3
Column: 40246_2019_238_MOESM1_ESM.docx-1-Gene

Paper: PMC6894506
